Paper: PMC3875774
Source: Rummagene, which extracts columns of genes from supplementary tables. Genes are given as human symbols even where the study used another organism, and not in the table's order.

Column: oncotarget-04-2124-s002.xlsx-supp_table_3-Unnamed_0
Caption: clones from the RPCI bacterial artificial chromosomal (BAC) library in TCC-UB tissue microarrays (TMA) (**Supplemental Table 1**)
Genes (322): CCDC74B, BIRC3, CROT, SFSWAP, ARK2C, PLPP3, PLA2G4B, HLA-G, S100A14, RHCG, BDKRB1, GOSR1, LRP1, RNF130, ANXA8L1, ATOH8, TARDBP, GJB2, WDR54, PRKCA, RNF144B, CYP4F11, CA9, CAT, COL6A2, S100P, C5, ABCC3, TMEM187, CGB1, JAG2, PGM1, RPAP2, SLC27A3, SERPINB13, TRIM32, MTSS1, NSG1, ATXN1, CGB5, IFITM1, MATN2, MINDY4, ANKRD33, STOM, MYB, IVD, CYP4F12, AIG1, CTSS, NUP62CL, CEMIP, LIPG, BOK, ST6GALNAC2, ZIC2, TMEM45A, PFDN2, IGSF9, RABL2B, PTK7, PRIMPOL, GOLGA1, DOCK2, MBOAT7, MTCP1, KLHL13, ID1, ZNF837, CEP43, AFAP1L2, CKB, GSE1, PTPRU, TBL1XR1, CBX4, POLR2J2, CD9, S100A8, BIRC2, AQP3, ZKSCAN1, MRTFB, TCTN1, RAB4A, SLC35F5, SLC48A1, EHBP1L1, P2RY11, SURF1, WDR27, HLA-F, CXXC5, PIK3IP1, OAF, CPE, CCDC146, NIPAL1, PPFIBP1, RXRA, P3H4, KDM3A, CEBPA, SLC37A1, SDF4, LOXL4, AIM2, HOXD11, BLOC1S1, LHB, ME1, CHD7, PFKFB4, GPX7, MXRA5, ZNF33B, WNT4, DSC3, SUN2, KRCC1, RELB, RHOBTB3, CCDC74A, HSPA5, DEF6, AHNAK2, IFNGR1, NSUN4, KLF13, MARK1, PDSS2, PLD2, DRAM1, FBXO46, ENTPD7, IGF2, MMS19, ARL8B, WNT10A, BIK, CRIP2, UROS, FLNA, NCK1, OLFML2A, TENT4B, CTSH, S100A9, XPC, KDM6A, SLC6A8, SQLE, MTF2, STOX2, CISD2, UGT1A6, SH2B1, TMEM184A, RPL7, IPCEF1, IER5L, SPARC, PLPP2, RAVER1, MANBA, FGF11, TSKU, ZSCAN31, A4GALT, TXNIP, SELENOW, TERF2, ERF, NCOA7, HTRA1, CYP4F3, MMP28, NEFL, NMI, TPM4, HNRNPU, SERPINA1, IFFO2, RAB7B, KRT5, DDX17, SH3BGRL3, SNCAIP, APLP2, RBM12B, DUSP23, TAPBP, PLOD1, TNFRSF1B, OLFM4, COTL1, KCTD12, CSRP2, TRIM21, CA2, HOOK2, BLVRB, SART3, AHDC1, CCP110, PPDPF, HLA-B, KCTD18, SPATS2L, SLPI, CREG1, HLA-A, BBS1, SLC1A3, DYNLT2B, TMBIM1, ZNF488, ZMYM2, KIZ, BSCL2, DPCD, SLC2A1, CERT1, TRIM66, MID1IP1, ABHD12, ALPK1, IGFBP3, AKR1B10, HFE, BUB1B, PPP1R10, RACGAP1, LMAN2L, SMAD6, PPP4R3B, BRD1, UGT1A10, EPM2AIP1, SAFB2, NAB2, RASL11B, SFPQ, PLCH2, FZD6, TENT5A, WBP1, MMP7, NUCKS1, CCDC3, ALOX5, TMEM255A, CCDC138, DNM1, PTMA, MUC16, TRAPPC6A, PCSK5, NAP1L1, FBLN2, AGAP3, H2BC9, SPIN1, IFNAR1, ALDH18A1, SPACA6, SLC30A9, NUDT18, GAS1, KPNA3, TMEM167B, OLR1, MFSD6, GBP1, UBLCP1, CNTRL, SERINC2, HOXD10, CDRT4, NUP43, PCED1B, UBA6, HMMR, PLA2G4C, KRT16, FABP4, HK2, NEFM, MEIS1, RCOR2, UNC13D, URB1, SUMF2, PDLIM1, SLFN5, TP63, GPC1, NOTCH1, PAPLN, CCDC191, LRRN1, RLF, TRIM29, KBTBD7, TMEM209, ANGPT1, HMGCL, FBRS, RBM33, SERINC1, GAA, PLEKHA7, HELLS, ZNF462, PSMB10, UPK3B, MOV10, VSNL1, HSDL2, ZNF280C, ZNF260, SIRPA

Column: oncotarget-04-2124-s002.xlsx-supp_table_3-Unnamed_1
Caption: clones from the RPCI bacterial artificial chromosomal (BAC) library in TCC-UB tissue microarrays (TMA) (**Supplemental Table 1**)
Genes (467): LENG8, KDM5C, FYCO1, PA2G4, UBR3, PGAM1, BBS2, SETX, BEX4, MIIP, MESP1, RTL8A, THOC6, HIGD2A, SLC25A23, KIF7, BAK1, RNF26, MSRB1, C2CD2, MAPK9, PIM1, JUND, CYP27A1, LMTK2, GRHL2, ENPP4, ATP23, BTF3L4, ADCK1, PPOX, RNASEK, VGLL1, ACCS, CAMK1, ICOSLG, SPAG7, MOGS, ISYNA1, FASTKD4, CORO1B, HOXD1, CNOT6, COQ5, U2SURP, NACC2, MIGA2, CLDN11, GOLPH3, NDUFB5, YPEL3, NT5C3A, NCKAP5L, EBI3, MVK, NUFIP2, MIER2, PAX6, RAET1G, TSC22D4, NAA38, CC2D1A, H2BC21, DGKQ, LARS2, TMEM170A, CXCL10, STARD3NL, CSTF3, DBNDD1, MTHFSD, MERTK, UBE2E2, FAM234B, GRINA, IRF3, BANF1, MCCC2, ASAP3, ATL2, PKN3, CENPT, DCAF7, HCN3, G6PC3, PNISR, MTMR4, SLC45A4, SPATA20, STK36, PMF1, NIPSNAP1, IFITM2, ZNF165, PTPRJ, ULK3, STAT2, CLDND2, COPS5, INTS2, HERC6, SLC39A1, GATAD2B, LRRC26, SLC11A2, BAMBI, DCAF15, AKTIP, MRS2, PCCB, NAPB, DUS1L, SP110, EID2, RARB, ERO1A, DYNC2I2, MYPOP, FAM184A, ADAP1, TIMM17B, CORO7, EEA1, EDAR, HBP1, PCED1A, RIPPLY3, CDC42EP5, TP53BP1, IPPK, MED30, VMA22, MGRN1, FBXL20, ERP27, ZFC3H1, GALK1, NAT14, HERC3, MOAP1, SAMD9, LRRC41, TMEM109, IDH1, POMT1, ZSWIM8, RRAGD, WWC3, MAL2, ENG, FAM3C, CRACR2B, IFI44, NMB, VPS37D, ECHDC2, PIP5K1C, B9D1, NPLOC4, ARHGEF17, KBTBD11, CSK, GPR137C, RCE1, CAPNS1, CERCAM, TM7SF2, PCMTD2, KLF2, XPOT, AFG3L2, VPS33B, TSPYL1, FGD3, ZDHHC18, OGFR, SCML2, CD69, ZDHHC12, PIGS, APOE, ARFGEF2, SLC25A1, TLCD5, SALL2, MSMO1, MAN2C1, SAA2, TRIAP1, COPE, THUMPD1, RARRES1, ITGB4, LGALSL, SORL1, PGD, CDK5, MPC1, TBC1D17, TMEM139, RP1L1, TMEM41A, DNAJC27, ALDH16A1, NSMCE4A, SPRY1, NUDT22, LAMA4, FLT3LG, SLC38A9, CXCL16, CYP24A1, ZCCHC3, GMDS, INSIG1, RBPMS2, SLC33A2, GPX4, TDG, GMPR2, RBL2, PROS1, SLX1A, VMA12, TOR2A, SLC9A7, ANGEL1, SORT1, CCNO, ANAPC7, MAVS, H2AC19, TNFRSF14, H3-3B, ITM2C, SAMD4A, TLCD4, SLC2A10, LRIG2, UBR4, GCA, RBM42, FCGRT, P4HTM, TMEM94, EML3, RGPD8, KIFC2, CTSF, DENND3, STAT1, MTMR12, MCCC1, GALNT5, DHRS1, PPP1CA, SNRNP27, ANKRD46, MLLT11, TMEM125, RNASEL, MAGEF1, EIF4EBP2, NIPAL3, STAT5A, CDC50B, TMEM175, EXOC5, PIK3CB, OSCP1, ATP5F1D, KLHL36, ZMYND8, SCAPER, LMF2, ACTR1B, PTGES2, TADA3, IREB2, APEH, BLOC1S4, PYGO2, LIPA, ATP6V0E2, H2AC18, ARAP1, GCAT, PNPLA6, OCRL, FOXC1, CELSR3, MACROD1, TMEM170B, PLAAT3, TYW2, BCAT2, MAPRE3, NME3, IFIH1, PTPN13, CHST7, ENSA, GPR3, PPP2R5A, NYNRIN, EML2, DHCR7, STXBP3, TAF6L, SLC29A2, MRPL34, MVB12A, F12, LYPLA2, POLRMT, SMARCA1, BRWD3, GPR108, TUSC2, CALCOCO1, MAP3K8, EXOSC6, TUBG2, TASP1, TTC5, PEX11B, SH3GL3, IFITM3, MCRIP1, KCTD20, MCOLN2, MTFR1L, GNB2, IFIT2, PANK3, GTF3C1, GPD1L, LY6E, OS9, PIP4P1, PLAC8, RABEP1, SNCA, KMT5A, LYSMD2, SLFN11, WDR45B, TUT4, ARID3A, TMEM161A, PANX2, AP2A1, CMTM8, SHKBP1, WIPI1, NICN1, SLC25A42, DPM3, SLC2A3, SIN3B, BEX2, RNH1, VPS13C, MX1, APOOL, CDK12, DENND11, TMEM62, ELOF1, MRPL24, NFKB2, DNASE2, PRR7, STARD10, CGNL1, CMTM7, NDRG3, RMND5B, TMEM91, FASN, TBC1D10B, BRSK1, UPRT, LMTK3, SCNN1A, TMEM101, NECTIN2, NPEPL1, MDN1, VAMP2, FUT3, SSR1, DRC4, CBX7, EDEM1, MGAT4A, ZNF839, MRPL2, DTX3, UPK1B, SPINT1, TRIM22, TMEM135, MOSPD3, MAF1, FLOT1, RNFT2, KMT2A, RAB25, DXO, PEX14, CGN, RRP1, ATP6V1A, JAK1, PDIK1L, PRPF8, ADGRF4, GIPC1, CPOX, EIF4B, NDUFV1, CLDN1, CAMK2G, ACP3, RBM47, H2AC20, ERH, LGR4, TFPI, HSPA4L, GLRB, ZNF484, UBALD1, MYLIP, VPS25, CAMLG, MFSD1, KIAA1958, PARP14, NDUFC1, SGSH, POLR1F, FIS1, TYK2, ISG15, PJA2, SLC35G2, CNTNAP3, KHNYN, VPS54, CLDN7, RHPN2, MFN2, MFAP3, LTBR, E2F2, CDC34, ILDR1, WBP2, ITGB8, RNF214, FERMT2, ARG2, RELL2, ADRA1B, YIPF1

Column: oncotarget-04-2124-s002.xlsx-supp_table_3-Supplemental_Table_3_Venn_Diagram_Gene_list
Caption: clones from the RPCI bacterial artificial chromosomal (BAC) library in TCC-UB tissue microarrays (TMA) (**Supplemental Table 1**)
Genes (210): CUEDC2, CTSD, ABCB6, BLMH, FYB1, KIAA1671, NUDT3, HSPE1, HUWE1, ADGRG6, JUP, CDH3, TNFSF10, GBP4, ACIN1, TUBB2B, KLHL12, ACY1, PNPLA2, DNAL4, EGR1, PRRT3, COL9A2, SLC27A2, UQCR10, COQ10B, PITPNM1, CNKSR3, REEP4, EIF4E3, SYTL1, VPS33A, TINAGL1, PLEKHH1, COQ2, NOTCH3, DLL1, ZNF362, HOOK1, CBX5, CELF1, DHRS13, SAA4, SUSD6, ARHGAP32, RNF103, ZFAND6, PLXDC2, SLU7, ZNFX1, BNIP3, TRAK2, PTGES, GBP2, SEPHS2, UGGT1, LIN28B, HCAR2, CLPTM1, IGFBP6, FAT2, NCEH1, MAP2K2, GPAA1, LTV1, ID2, PLEKHG6, GK, ADSS2, B3GNT6, TP53INP1, RAB21, RBAK, PIR, ARAP1, BSG, SECISBP2, TECR, ERMP1, SOAT1, RDH10, BTG2, TMED5, FGFBP1, PACS1, MPZL2, USP5, HCAR1, DPY19L4, DCP2, SMARCB1, PCGF1, CYBRD1, MAP7, RBCK1, RRAGA, MLF2, HDAC6, SRPRB, GALNT12, ZNF444, GPI, STXBP2, SCPEP1, UBA1, AP1M2, SLC2A12, LGALS3BP, JUNB, EFCAB14, IK, ITPRIPL2, TRIM28, ADORA2B, PCYOX1L, TMEM179B, UGCG, NUDT14, VASH2, XAB2, SORCS2, FAM234A, ACO2, ZNF641, SHISA5, NUP210, CELSR2, ANKRD22, ACTA2, CDKN1B, HOXA6, CCDC25, EPHX1, CTXN1, BDKRB2, PLK2, UBA7, KRT23, ELF3, CFB, PROM2, HOXA5, NIBAN1, MAP3K5, ENO2, PKM, ANO6, RPIA, ELOVL4, CNOT12, HMBOX1, CEBPD, ZNF385A, GRAMD2B, PRAF2, TAOK1, SMO, E2F5, MED25, ID3, HYOU1, FAM120B, PLAAT4, CRABP2, ACSF2, SLC4A2, CD74, P3H3, SH3BP1, ALDH7A1, PRDX3, GHDC, SUSD1, LDOC1, SLC39A11, BHLHE41, CYP1B1, CCDC106, H1-10, SCARB1, ARL6IP5, PTMS, FURIN, SCAND1, SFXN5, IGFBP4, SSPN, DHRS3, CITED4, PTOV1, H2AX, AP2B1, SLC39A10, CHCHD10, RAB1B, NRBP1, RNF19B, SAMD9L, MACROH2A2, TMEM134, PHLDA3, GJB6, HOXA2, TARS2, IFT74, LMBRD1, WDR59, SBNO2, TP53, HMGCR

Column: oncotarget-04-2124-s002.xlsx-supp_table_3-Unnamed_3
Caption: clones from the RPCI bacterial artificial chromosomal (BAC) library in TCC-UB tissue microarrays (TMA) (**Supplemental Table 1**)
Genes (395): CHAF1B, GABBR2, EHD2, CYP2J2, IMPA1, PLEKHF1, ABCA1, STRADB, PDCD1LG2, TP53INP2, MCOLN3, SDF2L1, PLPBP, TMEM150A, GLS, PLD6, CARHSP1, ZPR1, INPP4B, PPP3CC, DCAF4, ABTB2, EXOSC4, SLC44A1, ZNF559, SLC30A7, IL23A, CDCA7L, PRKAR1B, CHIC2, MRPL48, SGSH, INF2, CEACAM1, TSEN54, TEX2, CCDC112, DONSON, DIMT1, SERTAD2, SLCO1B3, SLC43A3, BCAR3, PODXL, DDX60L, RAB17, EBI3, IPO7, HBEGF, HDDC3, PPM1E, FLNB, CRY1, GSK3B, SSU72, DUSP14, PLCXD1, PDGFB, POLR2L, ALKBH3, MYO19, KYAT1, PPP1R3F, ANXA5, MTARC2, ICAM1, CLDN11, GPN2, C1GALT1, PDXP, ZFYVE19, ALG13, MYH10, HYAL3, IRS2, ITGA5, OXCT2, PNO1, MYO5C, CHCHD7, CSRP1, CPEB4, CENPQ, SLC33A1, MCU, TATDN2, TJP2, CIRBP, B4GALT5, FOXD1, RHOBTB2, EPHA2, RBPMS2, MT1F, BNC2, PLS1, SYDE1, CTTNBP2NL, SUPT5H, RRP1B, RFC2, RAC1, NLRP3, LRRC8C, CHMP4B, RIPK2, PRDM1, CHST10, TNFRSF10A, SEMA3A, GSDMC, SCEL, GLRX, PLAT, H4C8, PATL1, PTRH1, GTF3A, RBMS2, PM20D2, FHOD1, RCL1, AGTR1, STX3, LSM10, TGFBR2, TCN1, TAF9B, PARVA, KLHL20, PAK1, ATP2B4, CYB5R2, NEU1, BEX4, EHD1, KLF9, MRPS5, NHLRC2, PPP1R18, OGFRL1, UBE2Q1, IER3IP1, RHOQ, ZNF792, CTTN, SH3GL1, DUSP3, OAT, TGM2, BCL6, FYCO1, RNF10, KRT34, TAF5, STX1A, NSMF, CD274, KLF6, GSS, IL1B, JAK2, MBP, TBC1D4, SERPINB8, TMEM50A, GTF2H4, CTSK, MICU2, BCAT1, OVOL2, LDLR, WLS, KLF4, SLC35A4, CHCHD6, PAWR, MOB3A, PLAUR, DLC1, EMP1, ADAMTS9, OSGIN2, DDAH1, HERPUD2, SEH1L, RRM2B, GLUD1, RAET1L, SERPINA3, MTR, MPRIP, KIF3C, GADD45B, VNN1, STMN3, TMPRSS11D, RNF181, UBE2N, HOXB8, MAL2, DENND3, NOP16, GCHFR, SLC16A10, LRRC8A, SNRK, TEAD4, PPP1R11, PARN, CYTH1, STAMBPL1, CPNE3, SPRY2, SMOX, LRRC57, HERC5, ARF4, GCA, CENPV, ERCC5, DNAH2, FOXN2, ACTN1, KPNA4, COMMD1, DUSP4, GPR160, STX8, DEXI, TSPAN14, POLR2F, TSPAN31, IER3, ZDHHC14, SLC2A3, RNF121, TMEM138, FUT2, NEIL2, ZUP1, SLC46A3, MTMR9, GNG4, IRAK1, PIGF, SHPK, RP9, DYNLL2, DNAJB9, LPIN1, ADAM8, CCN1, HMGA2, DCUN1D3, ARHGEF2, NUP35, RPF1, NOL12, COL5A2, PTGFRN, PTPRN2, ATAD1, TGFA, FUT3, IDH3A, ZBTB38, CREB3L2, AP4B1, PLAGL2, DEGS1, VKORC1, DENND1A, SLC44A3, MOB1A, NETO2, ACAD9, ADCK2, SPRY4, RAB2B, YARS2, RABGAP1, IL1A, OSBPL10, RIMS3, SLC25A17, RAB7A, NRAS, LMBR1, PIM1, ATP6V1D, RP2, MCL1, PRRG1, GPRC5A, PIK3CG, COL8A1, ETHE1, SOS2, SGK1, H2AC6, ETV4, ERGIC2, ZNF91, KLHL3, ETV5, FAM131A, S100A16, SERP2, MCOLN1, GNE, ANKRD39, RNASET2, ZDHHC23, WDFY2, CLIP4, GTF2B, RBBP7, LIF, NDUFAF2, MST1R, RAB3B, PLCE1, NOCT, PRKAA1, LAMC1, GINS2, GOLM1, CENPU, EMC8, PNMA2, MYEOV, SLC25A39, CPTP, NANS, TDRD7, GAD1, CEP55, PPP1R2, STRBP, PPP2R3C, TGFBR3, RETSAT, PSMD9, VOPP1, GAR1, CAV2, H2BC12, FOSB, GGA2, DUSP5, MGLL, CHURC1, SOX9, AFF3, SLC36A1, NECAP1, TUFT1, GOLT1A, LOX, BTBD6, TMED7, COQ10A, GULP1, KRR1, USPL1, ITGB5, CCND1, EHD4, FGD6, GNA11, VKORC1L1, EPCAM, ITPR3, NARF, ZFAND1, CSF3, SPRED2, AMD1, ZNHIT6, TOMM34, SOX7, ISCA2, HMGN1, TUBA8, TMEM11, ASNS, ISOC2, MAPK13, CYB5A, B4GALT4, PDE4B, FLYWCH2, APLN, KCTD14

Column: oncotarget-04-2124-s002.xlsx-supp_table_3-Unnamed_4
Caption: clones from the RPCI bacterial artificial chromosomal (BAC) library in TCC-UB tissue microarrays (TMA) (**Supplemental Table 1**)
Genes (408): GBE1, P4HA2, PCYOX1, GFPT2, RAX2, TBC1D9, SCNN1D, ABCA13, PDGFC, SLC9A1, HEG1, SLFN13, HS3ST1, S1PR3, NEFL, IGSF3, NEFM, TMEM41B, CNTNAP2, SUB1, WTAP, SOX15, CCDC69, ARHGAP42, KCNG1, OLR1, VRK2, CA12, BLZF1, RTTN, AHI1, NCOA5, ZNF148, OSBPL8, MEX3D, PPP1R12A, LMOD3, SEMA5A, ANXA3, TPST1, FCHSD2, SLC9A2, PTPRK, ABCC3, PHGDH, FOXN3, SYK, UBE2F, XDH, RBM14, JAG1, USP49, ARNT2, SCAF4, ANXA10, MAN2A1, GLCE, IGFBP7, SPOCD1, RANBP2, CHSY1, CACNA2D3, SYAP1, LARP4, CDA, CABLES2, CITED2, SESTD1, GALE, VGLL3, COL4A1, SRPX, NUBPL, CEMIP2, ZBTB2, LAMC2, GPR68, PRAG1, SLC38A1, TDRD1, RAB13, GDPD5, FHDC1, NFIL3, RNF175, ALPP, SYNJ2, NCOA6, CARS2, AIDA, CAPG, KAT6A, PTBP2, CDK11A, INTS7, ICA1L, TBC1D2, TOP3A, TMEFF1, MBD4, NOP56, SYS1, MGAT2, MBTD1, CXCL8, ZNF296, SS18, COL6A1, REEP1, ZNF526, CD68, CAVIN3, MBNL2, TTL, TGFBI, CCNK, RNF144A, TBX3, CHRNA5, RPS23, SPARC, GPR137B, CCDC137, RCOR3, OSTF1, FSTL1, WDR43, CCNQ, FANCI, SH3TC1, MAP3K6, TNNT1, ZNF346, MMP9, TCF3, CRIP1, DLX5, ABCC4, FANCC, VBP1, SLAMF9, PABIR2, METTL4, LYL1, PLP2, FAM43A, ELOVL5, TMEM44, KCNJ15, MSRB3, CTSB, MOB3B, ZNF783, PRSS2, WDR82, UBE2D2, HIPK2, IQGAP1, DUS4L, SEMA3C, WSB2, DPYSL3, COL16A1, PNPT1, TRA2B, CDKN1C, ELF4, SLC39A8, GALNT14, TPBG, LGALS3, ZC3H8, NMU, FOXQ1, TRIM8, TRAM2, TINF2, TRA2A, SRF, HELZ, CCT5, CEP41, ZNF121, ROBO3, HACD4, SPHK1, RFLNA, SH3PXD2A, ETS2, GINS4, KLF5, SLC10A3, CDH10, THY1, CYP1A1, AMFR, SIK3, MANBA, POPDC3, MEX3B, ITGA6, EP300, PHLDA1, COL7A1, UBAP2L, CTSZ, PTPRR, CD58, EDNRA, HNRNPUL1, MMP10, FRMD4A, GORASP2, AHNAK2, VEGFA, LPXN, SPOCK1, GSAP, ARHGEF3, TP53RK, SLC25A44, EXO5, CYP26B1, NXT2, IL36G, TNFAIP3, MED10, UBASH3B, KRT9, ZFAND2B, PTAFR, ITGA2, SHISA2, EEIG2, FLRT2, MSL3, CCL20, ZNF551, PPP1R14B, BMP2K, MIGA1, CLTC, PI3, B3GLCT, KHDRBS3, GPAM, RPL14, HTRA1, DCLRE1B, TAF12, TMEM106A, SHROOM2, CBX1, KRT6B, RAP1GAP, LMNA, TNIP3, TNFRSF19, ATP6V1E2, HNRNPH3, CPXM1, FOXD4L1, SOX4, CCDC125, CMBL, ZNF223, STT3A, GOLT1B, CAPN2, RAB22A, TEX15, BMP2, COL17A1, FMC1, ITGB2, CXCL1, GPSM2, SH3GL2, RTN4R, FAM24B, ZFYVE21, SFXN1, ZNF10, TMPRSS2, LPAR1, HPSE, ZBED2, HNRNPH1, COL22A1, TPMT, ZNF773, SHROOM4, PFKFB3, TCHH, LZTFL1, CPA4, MRPL18, SPRR3, NDUFAF7, POLR1G, FAM13B, DOCK11, RIPOR1, GNG11, PLXNA3, LHFPL2, CLMP, UBE2Q2, PAK6, TMEM14B, FAM120AOS, LNX2, PDIA5, PLEKHA5, NEXN, PSAP, CDKN2B, ZBTB24, ZNF738, NGEF, NDP, PAXIP1, HMGB2, UBE2D4, RXYLT1, P3H2, SNAI2, ZNF525, APOBEC3B, ASB1, ITGA1, AKAP12, TXNL1, HIPK3, FOXD4, PRSS23, S100A2, SLC35B3, R3HDM1, VPS26A, MRGPRX3, PDS5A, GPX8, MXRA5, ZNF786, PHLDB1, CORO1C, ANKRD10, ELL2, KLF13, CCDC86, COX10, E2F7, ZNF395, MRPL47, GGH, RAD23B, ABRAXAS1, KIFC1, PXN, BAG3, QRFPR, NUTF2, ZWILCH, NT5E, MNDA, GLI2, SSTR2, GALNT3, KDSR, PRSS12, SEC22B, TMSB15A, ARL16, RAB31, PITPNA, NCS1, USP3, TUBA4A, TNPO3, MRTO4, SACM1L, LAPTM5, ST3GAL4, SEL1L3, LRRFIP1, NBPF8, S100A3, DHX33, CXCL6, SLC12A8, ZNF326, STRN3, DR1, PCNX3, SOCS1, FSTL3, MPHOSPH8, ODC1, MXD1, SH3BGRL2, NAV1, SOCS2, CTHRC1, CRIPT, MED12, NEURL1B, SYBU

Column: oncotarget-04-2124-s002.xlsx-supp_table_3-Unnamed_5
Caption: clones from the RPCI bacterial artificial chromosomal (BAC) library in TCC-UB tissue microarrays (TMA) (**Supplemental Table 1**)
Genes (254): MIDN, EMP3, HSD17B2, FRZB, CENPL, VCAN, GATC, EIF5A2, GNG2, INHBB, CDC42EP2, NAV3, NABP1, MFAP5, NTSR1, MICB, MBD6, SCG5, PPP1R15A, SNX10, PRDM8, ALYREF, SETBP1, FAM107B, KLHL21, CXADR, ZNF264, CHST2, LIMCH1, PLEK2, PTPRG, FUT4, ZFP36L2, PAG1, DENND2A, CDC42SE1, SULF2, PRPS2, GADD45A, TMEM200A, ALCAM, DACT2, RGS4, MAMLD1, DHRS2, CCN2, VIPR1, ADAMTS6, ROCK2, STC1, FERMT1, MYO10, FAM117B, TCFL5, KLF10, FAM167A, NECTIN3, SYTL3, FLRT3, TRIB2, SLCO4A1, SERPINB7, CARS1, ANOS1, SDC4, RNF182, TIMP3, DDIT4L, ABLIM3, CXCL5, GREM1, SH2B3, SLC22A4, GJB5, MN1, HNRNPA3, DAB2, MBOAT2, CDH11, GPC4, AFAP1L1, PAQR3, PTPRB, MYD88, RNASE7, MPHOSPH6, SLC2A4RG, NPAS2, CHAC2, AP1S2, PHLDA2, LEPROT, STC2, APOBEC3G, TMEM171, MAPK1, SPRR2E, COL13A1, EVA1A, SLCO2A1, MTMR6, SLIT2, ZNF185, NR2C2AP, THBS1, PTGS2, ADRB2, PRSS3, MMP1, ANXA6, PSMC3IP, MTF1, HOXB5, NEDD4L, PLEKHA6, PRELID1, ADAMTS1, NUAK1, IRS1, FOXO1, KANK2, DNAJC9, TNFRSF12A, GJA1, LRIG1, AADAC, IL18R1, LMCD1, SHC4, CSRNP1, WNT5A, NEK1, TNFRSF11B, ZNF532, MAP1B, THBS2, PIK3CD, ALOX5AP, LYPD6B, USP13, VIM, GTF2H1, ANKRD1, ZFP36L1, TMEM158, SLC7A6, CYGB, TOX2, EDN1, UCN2, PTHLH, MEF2D, SPRR2F, IL37, CD44, RHOF, ZFHX3, DUSP6, PID1, SACS, CDH2, GLIPR1, G0S2, CSF2, LTBP2, ASAP1, SPRR1B, PHACTR3, DEFB103B, WIPF1, TH, TAF13, PPP3R1, TAGLN3, HSPA1B, MT1G, TRPC1, OSBP2, WNT7A, PAQR4, PTK6, NAMPT, KRT80, IL6, USP14, IL13RA2, MT1X, H4C14, CD59, JUN, FLNC, PTGER4, CCDC88A, SPRR2D, EPHA4, NTNG1, TRIB1, VEGFC, ZNF791, MAP1LC3B, PAPPA, MCFD2, PLEKHB2, CST6, B4GALT1, PANX1, ANTXR2, NRP1, SMNDC1, LY6K, SPRR2G, DOCK9, AXL, PPL, MLPH, SERPINB2, PDLIM4, MOGAT2, FAT3, TMEM156, SYNDIG1, S1PR1, MATN3, FCMR, FOSL1, IL7R, RIMKLB, DAP, RHOB, SMURF2, ESM1, TRNP1, CDC42EP3, LAMA3, ELOVL2, IL11, ZNF573, TSC22D2, LTO1, IL1R2, CALU, ACER3, CFLAR, AOX1, ZC3H12C, PLA2G7, SLC22A15, CYP27B1, THBD, HNRNPL, SPRR2A, SACK1A, SAMD3, ZDHHC17
